Source: Rummagene, which extracts columns of genes from supplementary tables. Genes are given as human symbols even where the study used another organism, and not in the table's order.

Genes (57): ADA, AXIN1, CCL11, CCL13, CCL19, CCL2, CCL20, CCL23, CCL25, CCL28, CCL3, CCL4, CCL7, CCL8, CD244, CD274, CD40, CD5, CD6, CD8A, CDCP1, CSF1, CST5, CX3CL1, CXCL1, CXCL10, CXCL11, CXCL5, CXCL6, CXCL9, DNER, FGF19, HGF, IFNG, IL10, IL10RB, IL12B, IL17C, IL18, IL6, IL7, KITLG, LIFR, LTA, MMP10, OSM, S100A12, STAMBP, SULT1A1, TGFA, TNF, TNFRSF11B, TNFRSF9, TNFSF10, TNFSF11, TNFSF12, TNFSF14
Column: media-1.docx-4-Short_name

Paper: PMC11261916
